Gene lists read by software from the paper's tables and supplementary files (Rummagene). Names were converted to human gene symbols, whatever the organism studied; row order is not kept.

Genes (13): ELAC2, MTPAP, PNPT1, POLRMT, PRORP, PTCD1, PTCD2, REXO2, SUPV3L1, TEFM, TFAM, TFB2M, TRMT10C
Column: 41598_2024_80834_MOESM1_ESM.pdf-0-Gene

Genes (15): ACTB, C2, IFI27, IFI6, IRF7, ISG15, MT-CYB, MT-ND1, MT-ND3, MT-ND4, MT-ND5, OASL, POLRMT, RASSF1, TCF21
Column: 41598_2024_80834_MOESM1_ESM.pdf-1-Gene

Paper: PMC11680805
